Paper: PMC10915830
Gene lists read by software from the paper's tables and supplementary files (Rummagene). Names were converted to human gene symbols, whatever the organism studied; row order is not kept.

Column: JCMM-28-e18186-s002.xlsx-Sheet1-id
Genes (39): GTF2I, ZRANB1, MAT2A, IFNG, RNF19B, APP, G0S2, EVI2A, CKAP4, MEGF9, IL1R2, SMARCD3, PHACTR2, TACC3, SLC25A37, LGALS2, TALDO1, SPAG9, SULF2, NDRG1, CSRNP1, MPP7, TAGLN2, CD36, TTC19, VIM, RALGAPA1, GPBP1, SLC7A5, NRG1, CYP1B1, SOCS3, BASP1, MBOAT7, SLC25A29, TNFAIP2, CYB5D1, TPM4, PTX3
